Paper: PMC3413420
Gene lists read by software from the paper's tables and supplementary files (Rummagene). Names were converted to human gene symbols, whatever the organism studied; row order is not kept.

Column: mv-v18-2022.nxml--Gene
Caption: went ahead and selected two microsatellite markers from each of the eight WS loci (**Table 1**)  Microsatellite markers from the candidate regions of eight known WS LociPAX3MITFSNAI2SOX10EDNRBEDN3
Genes (6): EDN3 EDNRB MITF PAX3 SNAI2 SOX10
